Paper: PMC13665349
Gene lists read by software from the paper's tables and supplementary files (Rummagene). Names were converted to human gene symbols, whatever the organism studied; row order is not kept.

Column: v1.xml-Table_3-HDP
Genes (6): AKT1, CHAT, DRD1, SLC6A3, TARDBP, TNF

Column: v1.xml-Table_3-HSIP_1
Genes (10): BCL2, CHRNA10, CHRNA9, DRD4, FUS, HSP90AA1, OPRM1, PHB2, PRKCA, SLC6A2
